Gene lists read by software from the paper's tables and supplementary files (Rummagene). Names were converted to human gene symbols, whatever the organism studied; row order is not kept.

Genes (29): ACE, ADSS1, APOE, ARMC9, CA12, CCL18, COL1A1, COL1A2, COL3A1, COL5A1, COL5A2, EDNRB, FAM177B, FHAD1, FLNC, LOX, LUM, MMP19, PAPPA, PCOLCE2, PDGFRA, PIEZO2, PTGIS, SERPINE1, SLC16A10, SPP1, TMEM26, TPST1, TSPAN13
Column: oncotarget-07-75339-s002.xlsx-S2_TAM_up-Dataset_S2_Genes_upregulated_in_TAMs_TAM_pMPH_FC_3_0
Caption: pMPHs from patients undergoing hysterectomy for non-malignant diseases and TAMs from ovarian cancer ascites (**Supplementary Table S1**)

Genes (20): ACE, ADH1B, ADRB1, ADSS1, APOE, ARMC9, CCL18, CD1C, COL5A1, EDNRB, FAM177B, FHAD1, LGALS12, MMP19, PCOLCE2, SERPINE1, SLC16A10, SPP1, TMEM26, TSPAN13
Column: oncotarget-07-75339-s003.xlsx-S1_edgeR_pMPH-Table_S1_Genes_regulated_in_TAMs_versus_pMPHs_identified_by_edgeR; oncotarget-07-75339-s003.xlsx-S1_edgeR_pMPH-Unnamed_1
Caption: Clinical samples (**Supplementary Table S5**)

Genes (453): ABCA6, ABCA8, ABCG2, ABI3BP, ACKR3, ACO1, ACOT1, ACOT13, ACOT2, ACP3, ACP5, ACSBG1, ACTN1, ADAMDEC1, ADAMTS2, ADAMTS9, ADCYAP1, ADM, ADRA2B, ADSS1, AFF3, AGER, AIM2, ALAS1, ALCAM, ALDH1A1, ALDH1A3, ALOX15B, AMDHD1, ANKH, ANKRD11, ANKRD20A1, ANKRD22, ANO5, APBB1IP, APOC1, AQP1, AREG, ARID1A, ARL15, ARMC2, ARRDC3, ASGR2, ATP2B1, ATP6V1D, ATP6V1H, B3GNT5, B3GNT7, BCAT1, BCO2, BMP2, CAB39L, CADM3, CALB2, CAPG, CAPN11, CCDC170, CCDC73, CCDC80, CCL13, CCL18, CCL20, CCL23, CCL3L3, CCL4, CCL4L2, CCL7, CCR2, CD109, CD163, CD164, CD1D, CD200R1, CD209, CD244, CD274, CD276, CD28, CD300E, CD38, CD52, CD55, CD72, CD93, CDA, CDH11, CEACAM1, CEBPD, CEMIP2, CFH, CH25H, CIRSR, CLEC10A, CLMP, CNTD1, COL1A1, COL1A2, COL22A1, COL3A1, COL5A1, COL8A1, COLEC12, COPRS, CREB5, CRISPLD2, CSTB, CTSK, CXCL1, CXCL2, CXCL3, CXCL8, CYB5D1, CYP1B1, CYP51A1, CYSLTR2, CYTL1, DBI, DCN, DDIT4L, DES, DHRS9, DNAH17, DNMBP, DSC3, DUSP19, DYSF, EDNRB, EFEMP1, EGFL6, EGR1, EGR3, ELK3, EMILIN1, EMP1, ENPP2, EPB41L2, EPDR1, EPSTI1, EREG, ETS2, F13A1, FABP3, FABP4, FADS1, FADS2, FAIM, FAM111B, FAM20A, FAM81A, FBLN5, FBN2, FCAR, FDX1, FER1L6, FFAR2, FGL2, FHAD1, FLRT2, FLT3, FN1, FOS, FPR2, G0S2, GABBR1, GADD45B, GCLC, GEM, GFRA2, GGCT, GJB2, GLDN, GLRX2, GM2A, GNG2, GOLGA6L22, GON7, GPAT2, GPC3, GPNMB, GPR183, GREM1, GSDME, GSG1, GSN, GSR, HBEGF, HCAR2, HCAR3, HEPN1, HIC1, HIF1A, HIVEP3, HMG20B, HMGCR, HMGCS1, HPGDS, HS3ST2, HSD17B12, HSD17B14, HSD3B7, HTRA4, HVCN1, IBSP, IDI1, IER3, IFI44, IFI44L, IGF1, IGLON5, IGSF6, IL1B, IL1R2, IL1RN, IL6, INSIG1, IRAG1, ITGA9, ITGB1BP1, ITGBL1, ITLN1, ITSN1, JAKMIP2, KCNC3, KCNJ10, KCNJ15, KCNN4, KDM6B, KEL, KITLG, KLF6, KSR1, L1TD1, LACC1, LANCL3, LEP, LGALS3, LGMN, LIPA, LIPN, LOX, LRRC2, LRRC4, LRRN1, LUM, LYSET, LYVE1, LYZ, MAN1C1, MAOA, MAP3K8, MARCO, MCL1, MCOLN3, MCTP2, MDH1, MEIKIN, MEP1A, MERTK, MFSD12, MFSD2A, MGP, MGST1, MGST3, MLXIPL, MME, MMP8, MOSPD1, MPC1, MPEG1, MRO, MS4A4E, MTSS1, MUC12, MUC3A, MVD, MX1, MX2, MYBPH, MYH3, MYZAP, NAMPT, NAV1, NCOR2, NEURL2, NEXN, NFIC, NFIL3, NFKBIA, NFKBIZ, NID2, NLRP3, NPIPB11, NPIPB3, NPIPB4, NR4A1, NR4A2, NRG1, NRIP3, OLFML2B, OLR1, OTOA, OTUD1, P2RY12, PAPPA, PAPSS2, PAQR5, PCOLCE2, PDE7B, PDK4, PDZRN4, PELI1, PER1, PHACTR1, PIEZO2, PIR, PKIB, PLA1A, PLA2G2C, PLA2G7, PLEKHG2, PLSCR2, PLTP, PLXNC1, PMFBP1, POU2F2, PPIAL4A, PPP1R15A, PPP1R17, PRG2, PRG4, PRLR, PROM1, PSEN2, PTER, PTGIS, PTGS2, PTPN13, PTPRN2, RAB38, RAB7B, RAPH1, RASAL2, RASGRF1, RASGRP3, RBMS2, RCN3, RERE, RGL1, RGS2, RHOBTB2, RHOBTB3, RIMS2, RNASE2, RNF128, RUFY4, RUNX1, S100A12, S100Z, SCD, SCOC, SDC2, SDC3, SERPINB10, SERPINB2, SERPINB9, SH3BP5, SHE, SHISAL2B, SIGLEC11, SIGLEC15, SLAMF7, SLAMF9, SLC16A7, SLC17A5, SLC1A4, SLC25A43, SLC28A3, SLC38A6, SLC40A1, SLC45A3, SLC47A1, SLC4A8, SLC9A7, SLCO4C1, SMPDL3A, SOCS3, SPARC, SPARCL1, SPATA12, SPATA18, SPATA25, SPESP1, SPP1, SPRY2, SPTBN5, SRD5A3, SRGAP2C, SSH2, SSTR2, STEAP4, STRIP2, SUCNR1, SULF2, SULT1B1, SULT1C2, TAGLN, TAMALIN, TDRD9, TEX2, TFPI, TFRC, TGFA, TGFB3, THAP2, THBD, THBS1, THBS2, TIMD4, TMEM117, TMEM138, TMEM255A, TMEM26, TMEM38B, TMEM91, TNFSF10, TNFSF18, TNNI2, TRAPPC2L, TREM1, TRIB1, TRIM58, TSHZ3, TSPAN13, TXLNB, TXN, TXNRD1, VAT1, VAT1L, VCAM1, VCAN, VGLL3, VSIG4, VWA5A, WIPF3, WNT5A, XAF1, XCR1, ZC3H12C, ZFHX3, ZFP36, ZFP36L1, ZNF331, ZNF366
Column: oncotarget-07-75339-s003.xlsx-S2_edger_MDM-Table_S2_Genes_regulated_in_TAMs_versus_MDMs_identified_by_edgeR
Caption: Clinical samples (**Supplementary Table S5**)

Genes (455): ABCA6, ABCA8, ABCG2, ABI3BP, ACKR3, ACO1, ACOT1, ACOT13, ACOT2, ACP3, ACP5, ACSBG1, ACTN1, ADAMDEC1, ADAMTS2, ADAMTS9, ADCYAP1, ADM, ADRA2B, ADSS1, AFF3, AGER, AIM2, ALAS1, ALCAM, ALDH1A1, ALDH1A3, ALOX15B, AMDHD1, ANKH, ANKRD11, ANKRD20A1, ANKRD22, ANO5, APBB1IP, APOC1, AQP1, AREG, ARID1A, ARL15, ARMC2, ARRDC3, ASGR2, ATP2B1, ATP6V1D, ATP6V1H, B3GNT5, B3GNT7, BCAT1, BCO2, BMP2, CAB39L, CADM3, CALB2, CAPG, CAPN11, CCDC170, CCDC73, CCDC80, CCL13, CCL18, CCL20, CCL23, CCL3L3, CCL4, CCL4L2, CCL7, CCR2, CD109, CD163, CD164, CD1D, CD200R1, CD209, CD244, CD274, CD276, CD28, CD300E, CD38, CD52, CD55, CD72, CD93, CDA, CDH11, CEACAM1, CEBPD, CEMIP2, CFH, CH25H, CIRSR, CLEC10A, CLMP, CNTD1, COL1A1, COL1A2, COL22A1, COL3A1, COL5A1, COL8A1, COLEC12, COPRS, CREB5, CRISPLD2, CSTB, CTSK, CXCL1, CXCL2, CXCL3, CXCL8, CYB5D1, CYP1B1, CYP51A1, CYSLTR2, CYTL1, DBI, DCN, DDIT4L, DES, DHRS9, DNAH17, DNMBP, DSC3, DUSP19, DYSF, EDNRB, EFEMP1, EGFL6, EGR1, EGR3, ELK3, EMILIN1, EMP1, ENPP2, EPB41L2, EPDR1, EPSTI1, EREG, ETS2, F13A1, FABP3, FABP4, FADS1, FADS2, FAIM, FAM111B, FAM20A, FAM81A, FBLN5, FBN2, FCAR, FDX1, FER1L6, FFAR2, FGL2, FHAD1, FLRT2, FLT3, FN1, FOS, FPR2, G0S2, GABBR1, GADD45B, GCLC, GEM, GFRA2, GGCT, GJB2, GLDN, GLRX2, GM2A, GNG2, GOLGA6L22, GON7, GPAT2, GPAT3, GPC3, GPNMB, GPR183, GREM1, GSDME, GSG1, GSN, GSR, HBEGF, HCAR2, HCAR3, HEPN1, HIC1, HIF1A, HIVEP3, HMG20B, HMGCR, HMGCS1, HPGDS, HS3ST2, HSD17B12, HSD17B14, HSD3B7, HTRA4, HVCN1, IBSP, IDI1, IER3, IFI44, IFI44L, IGF1, IGLON5, IGSF6, IL1B, IL1R2, IL1RN, IL6, INSIG1, IRAG1, ITGA9, ITGB1BP1, ITGBL1, ITLN1, ITSN1, JAKMIP2, KCNC3, KCNJ10, KCNJ15, KCNN4, KDM6B, KEL, KITLG, KLF6, KSR1, L1TD1, LACC1, LANCL3, LEP, LGALS3, LGMN, LIPA, LIPN, LOX, LRRC2, LRRC4, LRRN1, LUM, LYSET, LYVE1, LYZ, MAN1C1, MAOA, MAP3K8, MARCO, MCL1, MCOLN3, MCTP2, MDH1, MEIKIN, MEP1A, MERTK, MFSD12, MFSD2A, MGP, MGST1, MGST3, MLXIPL, MME, MMP8, MOSPD1, MPC1, MPEG1, MRO, MS4A4E, MTSS1, MUC12, MUC3A, MVD, MX1, MX2, MYBPH, MYH3, MYZAP, NAMPT, NAV1, NCOR2, NEURL2, NEXN, NFIC, NFIL3, NFKBIA, NFKBIZ, NID2, NLRP3, NPIPB11, NPIPB12, NPIPB13, NPIPB4, NR4A1, NR4A2, NRG1, NRIP3, OLFML2B, OLR1, OTOA, OTUD1, P2RY12, PAPPA, PAPSS2, PAQR5, PCOLCE2, PDE7B, PDK4, PDZRN4, PELI1, PER1, PHACTR1, PIEZO2, PIR, PKIB, PLA1A, PLA2G2C, PLA2G7, PLEKHG2, PLSCR2, PLTP, PLXNC1, PMFBP1, POU2F2, PPIAL4A, PPP1R15A, PPP1R17, PRG2, PRG4, PRLR, PROM1, PSEN2, PTER, PTGIS, PTGS2, PTPN13, PTPRN2, RAB38, RAB7B, RAPH1, RASAL2, RASGRF1, RASGRP3, RBMS2, RCN3, RERE, RGL1, RGS2, RHOBTB2, RHOBTB3, RIMS2, RNASE2, RNF128, RUFY4, RUNX1, S100A12, S100Z, SCD, SCOC, SDC2, SDC3, SERPINB10, SERPINB2, SERPINB9, SH3BP5, SHE, SHISAL2B, SIGLEC11, SIGLEC15, SLAMF7, SLAMF9, SLC16A7, SLC17A5, SLC1A4, SLC25A43, SLC28A3, SLC38A6, SLC40A1, SLC45A3, SLC47A1, SLC4A8, SLC9A7, SLCO4C1, SMPDL3A, SOCS3, SPARC, SPARCL1, SPATA12, SPATA18, SPATA25, SPESP1, SPP1, SPRY2, SPTBN5, SRD5A3, SRGAP2C, SSH2, SSTR2, STEAP4, STRIP2, SUCNR1, SULF2, SULT1B1, SULT1C2, TAGLN, TAMALIN, TDRD9, TEX2, TFPI, TFRC, TGFA, TGFB3, THAP2, THBD, THBS1, THBS2, TIMD4, TMEM117, TMEM138, TMEM255A, TMEM26, TMEM38B, TMEM91, TNFSF10, TNFSF18, TNNI2, TRAPPC2L, TREM1, TRIB1, TRIM58, TSHZ3, TSPAN13, TXLNB, TXN, TXNRD1, VAT1, VAT1L, VCAM1, VCAN, VGLL3, VSIG4, VWA5A, WIPF3, WNT5A, XAF1, XCR1, ZC3H12C, ZFHX3, ZFP36, ZFP36L1, ZNF331, ZNF366
Column: oncotarget-07-75339-s003.xlsx-S2_edger_MDM-Unnamed_1
Caption: Clinical samples (**Supplementary Table S5**)

Paper: PMC5342745
